Paper: PMC10017451
Source: Rummagene, which extracts columns of genes from supplementary tables. Genes are given as human symbols even where the study used another organism, and not in the table's order.

Column: Table_3.xlsx-B_cell-Features_found_in_one_method
Caption: ranking algorithms identified them as essential genes. The detailed overlapped results are provided in **Supplementary Table S3**  Venn results for essential features, used in feasible classifiers (if available) or optimal classifiers, identified by five feature ranking algorithms in three immune cell types  Click here for additional data file
Genes (69): FOXP1, PRKCB, GADD45B, RPL19, SLC16A4, BTG1, RPS23, H2AC11, ZNF207, EZR, MED29, RPL7A, H2AC19, RPS25, LAMTOR5, NACA, SRP14, DUSP2, EIF1, DSP, ATRX, VAMP2, HLA-DRB5, FAM111B, SRSF7, RPL3, RPL13, ARPC2, TUBA1A, RPS6, JUND, HLA-DRA, NPIPB5, CITED2, RPS7, SAT1, RPS21, RPS27A, SERP1, CD74, SF1, RPS17, TNF, RPS11, PLK2, UBC, RPS24, RPL30, MTDH, TPT1, RPL21, CSRNP2, RPS12, CCNI, MIF, RPL15, PPP1R15A, RBM39, NRDC, RPL10A, RPL11, RPS2, RPL6, RPS14, H4C15, CXCR4, RPS15A, RPS9, RPL32

Column: Table_3.xlsx-B_cell-Features_found_in_two_methods
Genes (25): RPL7, RPS28, RPL26, MT-ATP8, RPL8, RPL18, MT-ND4L, RPL41, RPL34, EEF1A1, RPS27, CSKMT, RPL5, RPL39, TMSB4X, HEXIM1, PTCH2, SLC38A2, TRA2B, RPS29, FAU, JUNB, RPL18A, EGR1, MT-ND4

Column: Table_3.xlsx-B_cell-Features_found_in_three_methods
Genes (13): MT-ND5, MT-CYB, HLA-DPA1, FOS, TXNIP, MT-CO1, RPS5, HLA-DRB1, RPL9, FOSB, HLA-DQB1, RPS3, B2M

Column: Table_3.xlsx-B_cell-Features_found_in_four_methods
Genes (10): MT-ND3, IER2, MT-ATP6, RPS3A, MT-ND1, MT-ND2, RPS4X, RPS26, HLA-DPB1, JUN

Column: Table_3.xlsx-B_cell-Features_found_in_five_methods
Genes (5): MT-CO2, HLA-DQA2, PLCG2, RPL10, MT-CO3

Column: Table_3.xlsx-CD4_T_cell-Features_found_in_one_method
Genes (62): CD52, EEF1A1, RPL18A, RPS28, NSF, TBC1D10C, RPS6, RPS23, BCL11B, FAM13A, HLA-E, RPS14, CES3, RPS13, RPS27A, MT-ND4L, RPL13, CCNL1, ZFP36L2, GIMAP7, RPL10A, ARL17A, ITGB1, PASK, S100A4, RPL19, STAT3, TSHZ2, DUSP1, CCL5, IDS, EEF1G, RPS20, HEXIM1, RPL34, ADTRP, NACA, DDX3X, MYOM2, LTB, UBC, TPT1, SAMHD1, RPL30, EIF1, MYL12B, HLA-DPA1, PTPRC, NSA2, RPSA, SESN3, ARPC2, PIK3R1, HLA-C, CXCR4, S100A9, RPL12, RPS12, TMSB4X, RBM39, IER5, RPL7

Column: Table_3.xlsx-CD4_T_cell-Features_found_in_two_methods
Genes (11): TXNIP, SF1, TNFAIP3, RPS2, LUC7L3, SRGN, RPL15, IKZF1, RPS5, RPL11, IER2

Column: Table_3.xlsx-CD4_T_cell-Features_found_in_three_methods
Genes (16): RPL9, FOS, RPS27, MT-ND2, RPS29, RPL18, RPL41, MT-ATP6, MT-CO1, MT-ND5, RPL7A, JUNB, MT-CYB, MT-ND4, MT-ND1, JUND

Column: Table_3.xlsx-CD4_T_cell-Features_found_in_four_methods
Genes (11): PLCG2, RPL3, RPS3A, RPL5, B2M, MT-ND3, RPS3, RPS26, MT-CO2, JUN, FOSB

Column: Table_3.xlsx-CD8_T_cell-Features_found_in_one_method
Genes (77): FAU, RPS15, RPS18, ZNF207, RPL21, RPL14, ACTB, PTPRC, RPS27A, RPS16, GZMA, ARL4C, RPLP1, COX4I1, RPL8, SRP14, RPL27A, TXNIP, PIK3R1, PPP2R5C, RPL10A, TPT1, GZMK, RPS5, RPL11, RPL9, HLA-B, LYZ, CCNI, EEF1B2, MTOR, RPS8, TOMM7, RPS9, RPL17, RPL23A, RPL13A, RPS13, FTL, JUNB, TMSB10, DDX5, RPL38, DDX3X, RPS20, RPL37A, RPS21, RPL35A, EEF1A1, SYNE2, GZMH, PSMA7, RPS23, SAMD3, YWHAZ, PRPF8, SYNE1, S100A10, RPL32, CD53, FGL2, RPS11, CD52, RPL28, RPL30, RPS12, RPL37, SHCBP1, SH3BGRL3, ETS1, UBE2V1, RPL39, MBOAT1, LTB, RPL12, DTHD1, HLA-DQA2

Column: Table_3.xlsx-CD8_T_cell-Features_found_in_two_methods
Genes (32): CCL5, FOSB, RPL26, RPL15, RPL7A, RPL18A, FOS, GNLY, HLA-A, NACA, RPS15A, RPL13, RPS14, RPS2, RPS19, RPL18, RPS24, RPS27, MT-CYB, EEF1G, RPSA, RPL29, IL32, RPS28, IER2, RPL19, RPS25, MT-ATP8, TMSB4X, RACK1, RPL34, RPLP2

Column: Table_3.xlsx-CD8_T_cell-Features_found_in_three_methods
Genes (17): RPL10, MT-ND4L, RPL41, MT-CO2, MT-ND1, RPS7, RPS6, MYOM2, RPL7, MT-ND4, MT-ND5, RPS26, RPL5, RPS4X, B2M, MT-ATP6, RPL6

Column: Table_3.xlsx-CD8_T_cell-Features_found_in_four_methods
Genes (10): MT-CO3, MT-ND3, RPS3, RPL3, PLCG2, RPS29, MT-ND2, MT-CO1, RPS3A, JUN

Column: fimmu-14-1131051.nxml--Cell_Type
Caption: B, CD4+ T, and CD8+ T cells for detailed analysis, which are listed in **Table 6**  Top five genes identified by the computational framework in lymphocytesENSG00000197943HLA-DQA2RPL10MT-CO3MT-CO2ENSG00000198938B2MRPS4XRPS3ENSG00000269028PLCG2JUNRPS29XIST
Genes (10): CD8A, B2M, RPS3, PLCG2, RPS4X, CD4, JUN, RPS29, HLA-DQA2, RPL10

Column: fimmu-14-1131051.nxml--Ensembl_ID
Genes (10): PLCG2, RPS4X, RPL10, JUN, B2M, MT-CO3, MT-CO2, RPS29, RPS3, HLA-DQA2
